Gene lists read by software from the paper's tables and supplementary files (Rummagene). Names were converted to human gene symbols, whatever the organism studied; row order is not kept.

Genes (26): ITGB3, PTPRS, CELSR2, DSP, CTNND1, ITGA11, ADAM9, PCDHGA11, FLNA, TJP1, PCDHGA12, PCDHGC3, CD93, TGFB2, TLN2, CYP1B1, STXBP1, ILK, PKD1, LAMA3, LRP6, PTPRF, FAT4, DCHS1, PCDHGB7, JAM3
Column: sj-docx-1-ntr-10.1177_2689288X261469553.docx-0-cell-cell_adhesion

Genes (22): NOTCH2, PDCL3, WDR83, HSPG2, FLT1, NOTCH4, PKD1, JAM3, COL5A1, LRP2, GLI3, CD93, ATP7A, CYP1B1, ZMIZ1, TGFB2, ITGB3, ADGRA2, CTNND1, PDGFRB, NOTCH3, AMOTL1
Column: sj-docx-1-ntr-10.1177_2689288X261469553.docx-0-blood_vessel_development

Genes (23): SSH1, SPTB, TLN2, MYO18A, MICAL3, SCN4B, DAAM2, SPTBN1, PDGFRB, TJP1, PDCL3, AMOTL1, SCN8A, FLNC, FMN1, CDC42BPB, FGD3, FLNA, FARP2, MEF2A, CRK, EPB41, OBSCN
Column: sj-docx-1-ntr-10.1177_2689288X261469553.docx-0-actin_filament-based_process

Genes (22): SSH1, CEMIP, MGAT5, DAAM2, TGFB2, AKT3, JAM3, PDGFRB, ADGRA2, NIPBL, ITGB3, TJP1, WNK1, DOCK4, FLT1, ADAM9, CRK, SASH1, AKAP12, INSR, IGFBP5, FLNA
Column: sj-docx-1-ntr-10.1177_2689288X261469553.docx-0-positive_regulation_of_cell_motility

Genes (21): DSP, INSR, PTPRF, SHANK1, SPTB, NPTX1, TLN2, LAMA3, PCDHGC3, PEAK1, JAM3, TJP1, TGFB2, ITGB3, CRK, PLXNA4, SLC6A1, APBB2, SARM1, PTPRS, TNS1
Column: sj-docx-1-ntr-10.1177_2689288X261469553.docx-0-cell_junction_organization

Genes (24): SIDT2, ILK, MEF2A, ATP7A, PLXNA4, NOTCH3, CELSR2, FAT4, FLNA, TGFB2, NPTX1, LRP2, SHANK1, PTPRZ1, LAMA2, SZT2, SSH1, GLI3, NOTCH2, NOTCH4, STXBP1, APBB2, RAPH1, EP300
Column: sj-docx-1-ntr-10.1177_2689288X261469553.docx-0-cell_morphogenesis

Genes (7): JAM3, ADAM9, CRK, TGFB2, CYP1B1, WNK1, ITGB3
Column: sj-docx-1-ntr-10.1177_2689288X261469553.docx-0-regulation_of_cell_adhesion_mediated_by_integrin

Genes (12): FLT1, ILK, PDGFRB, FLNA, LAMA3, ITGB3, ITGA11, FLNC, AKT3, TLN2, CRK, LAMA2
Column: sj-docx-1-ntr-10.1177_2689288X261469553.docx-0-focal_adhesion

Genes (9): SNED1, NID2, JAM3, ITGB3, ADAM9, PKD1, PEAK1, ILK, ITGA11
Column: sj-docx-1-ntr-10.1177_2689288X261469553.docx-0-cell-matrix_adhesion

Genes (13): HSPG2, ITGB3, JAM3, FBN1, TGFB2, ADAM9, COL6A3, LAMA3, COL5A1, PTPRS, LAMA2, NID2, ITGA11
Column: sj-docx-1-ntr-10.1177_2689288X261469553.docx-0-extracellular_matrix_organization

Paper: PMC13522683
